Paper: PMC8235018
Gene lists read by software from the paper's tables and supplementary files (Rummagene). Names were converted to human gene symbols, whatever the organism studied; row order is not kept.

Column: jcm-10-02675.nxml--Parameter
Genes (5): CCL11, CCL24, CCL26, CCR3, CRP
